Gene lists read by software from the paper's tables and supplementary files (Rummagene). Names were converted to human gene symbols, whatever the organism studied; row order is not kept.

Genes (1387): PDCD10 HMGA1 FAR1 RHOG SMU1 DNAJC7 PSMC1 MIMS1 PLIN2 TUT7 LSM12 ACTN3 MCM6 R3HDM1 CALR3 DPY19L1 FXR2 PES1 APMAP RPL6 CKAP5 PPIA ALG13 RCN2 PEG10 AP3D1 DHX30 EIF3C RBFOX1 SNX1 MCRIP2 LSS SAMD4A RBMS2 LSM14A AKAP9 ZNFX1 DYRK3 G3BP1 MACROH2A1 DHCR7 RNF214 TNPO3 NDUFS3 CNBP TOP3B RFC2 NDRG1 LACTB MOV10 PELP1 NUBP2 TCOF1 SMG1 EIF3F CENPB OGDH CRYAB HSPA6 PUM2 GSPT1 RPL11 EIF2S1 DYNC1LI1 TCEA1 NCAPH EIF4G2 XRCC6 DNAJA3 CALR KRT17 SNAP91 TMED7 DYNLL2 YWHAZ FUBP1 MOB1B GALNT16 HADHA PRKRA PRKCI OTUB1 RPS5 APEX1 MRPL37 UBA1 SMC1A VASP CCAR1 RFC3 NXF1 CNN3 LGALS3BP MIF4GD CELF1 RAB3A RAB5C HNRNPR HTT SMC3 DAZAP1 NUP155 RDX TUBB RIGI DHX58 RFC5 SQLE RPL34 DHX9 SCFD1 CLPX KIF5C PTRH2 NTMT1 RPS11 AHCY PAN2 GCN1 CDC73 MRPL13 ATG3 DEK IPO8 RPL30 ATAD2 MRPL39 H2BC17 AIFM1 CRIP2 PPP1CA VIM TRIP6 EIF2AK2 SYMPK POP7 TOP2B EEF1B2 RANBP2 NIBAN2 OPA1 ANKHD1 MYL6B TUBB6 NOP58 U2AF2 MDH2 PUF60 ATP6AP2 ILF3 ANXA1 PGRMC1 LDHA FUS MLEC CIRBP UMPS NME1 RAB5B IPO9 PXMP2 STRN4 RANGAP1 EIF2S2 TPD52 ATP5F1B CASC3 CAD MTCH1 WDR43 MRPL23 RBMS1 PGAM5 SFPQ SRI RACK1 LTV1 ACTN4 FXR1 PPIC PSIP1 ARFGEF3 RAB18 RO60 HNRNPA2B1 PARD3 MPDU1 EEF2 PARP1 SOX13 NOP56 DHX15 EEF1A1 PTBP1 UBL4A CBX1 FBRSL1 SEPTIN2 ATL1 PABPC5 UBR4 NSDHL ZW10 SRSF2 AGO1 CPEB1 DPM1 ENO1 LARP4B CDK1 ACTR1A HACL2 PCNA ATP5F1C SERPINH1 EIF2S3 DNAJC8 CISD2 TRIM21 TRAF2 FH SUCLG2 MTX2 EDC4 CLIC4 BCAP31 PSME1 TIAL1 ARPC1B RPA1 CCT5 EIF5A2 PDIA6 RBPMS KANK2 CHORDC1 DECR1 ATL2 XPO5 RFC4 COMT CHD4 EIF3J NUP188 MYO6 PSMC3 TUBB8B STAT1 ASPH TUBA3C SEC62 FLNA CTTNBP2NL RPS27A TMEM70 SPECC1L DDX21 ATXN2 CLTCL1 IFITM3 TRIM3 DNAAF5 GFPT1 TIGAR CCNB1 PSMD11 SAR1A GSN MAGEC1 MEX3D MAPK8 PLSCR2 PFDN4 CORO1B NUDC DPYSL3 RER1 CKAP4 ELAVL4 SNRPD3 ZFHX3 HSDL2 PDLIM4 UBXN4 GSPT2 PPIP5K1 DHX36 LRRC59 MCU TUBA4A RPN2 DNM2 PRDX2 NDUFA12 CYB5R3 TRIM2 LNPK PABPC3 SKP1 DCD ANKRD44 MSMO1 FMC1 DISC1 BMAL2 EPRS1 HSPD1 STAT3 RSU1 AHCYL1 CAMK2D PCYOX1L RMND1 NUP93 CDC37 H3-3B HMOX2 YTHDF3 SPTBN1 KPNA3 BAG3 HSPA9 INF2 TOP1 VCL NUP214 USH2A BCL2L2-PABPN1 NDUFV2 CPSF6 DERA MRPS26 GTPBP1 GEMIN5 PATL1 DDX39A RAB1B FERMT2 YWHAH SERBP1 TDRD3 STAU1 MRPS25 RRP12 SRRT CHLSN CFL1 CD151 HM13 PXDNL PCBP2 NOMO2 NUCLEOLIN MAGED1 RBM4 KDELR1 ELAVL2 HELZ EIF4A3 DSP NUP98 MCM5 MRPS31 NDUFV1 PURA CNOT8 ME2 TOP2A DAP3 C1QBP NYNRIN TIA1 PAK4 UPF1 EIF3I IQGAP3 SUMO2 SNX2 COPG1 RPL7 RFC1 TPD52L2 TNRC6A SFN VCP PPP1R18 ATP5MF DEPDC1B AGPS RBM12B DCTN1 SAFB2 PCBP1 TRIP13 CWC22 EXOC4 RAD21 STAU2 DCP1B COIL ATP5F1D NUFIP2 H2BC12L EFTUD2 H2AX SMN1 KIFC1 TOMM70 BCCIP MYO1B CPOX RPS3 SCAPER PHLDB1 GOLGB1 ATXN2L CHP1 METAP1 RDH11 COX5A CHD5 ANXA11 POLR2B ZC3H7B ZFP36 CLTC MSN NME2 ERLIN2 SPATS2L HAT1 COPE CARHSP1 VKORC1L1 CSDE1 ABCF3 DDX6 PRDX3 FHL2 RPS23 FBL ARCN1 GRB7 RAN CAT MYL9 DHCR24 ALDOA CHCHD3 DAGLB MAEL SF3B1 VDAC2 DDX1 DHX29 EIF3A ALDH7A1 PSMD7 SRSF7 PITPNB PSMA5 CPEB2 H1-4 TIMM50 NDUFS1 CHCHD6 UQCRQ LMAN2 HNRNPUL1 ACTN1 TECR TSC1 NNT MAP7D3 MRPS7 RPL18A QKI MBNL2 FAM120A PPP1R10 TOMM40 PSMD8 TRIM26 FUBP3 CCR4 RPLP0 KPNA1 MAP1B RSL1D1 MRPL17 MRPL22 RPL24 COPA CLPTM1 SEC31A RAB5A AHCYL2 PSMD2 CAPZA2 OXSR1 ELAVL3 MEX3A GMPS H3-7 PALLD SRRM2 VDAC1 COPB2 ATP2C1 CTNND1 P4HB OGN MYH14 EIF4H MRPL49 LNPEP SPOP UQCRFS1 ASCC3 XPO1 DDX50 NUP62 PABPC4 RAB1A API5 IGF2BP1 CBFB UBE2K IQGAP1 PTPRD PC NDUFB10 MYH11 TCP1 DNAJB6 PSME2 DCP2 EIF3B SHMT2 LMNA SNX8 RAB32 PPP2R5C CPEB3 ANXA6 ANXA7 DNAJB1 ZC3HAV1 ECPAS SNTB2 TNRC6B PAWR GLS ZNF638 RTEL1 PHB1 POM121 HSD17B4 VAPB RPL14 PRRC2C RPL15 PARP12 SF3B3 BANF1 DDX3Y CSTF3 MAP4K4 RAB10 RPL38 CANX AGO2 CBX3 NDUFA5 XRN1 RPL4 TMEM33 ACO2 ASCC2 DDX47 ANG TWF1 CNOT12 FASTK PCCB CDS2 VDAC3 GPAA1 YBX3 MSI2 DNAJA2 CELF2 FAM120C PICALM DZIP3 EIF3D RAB34 STRAP GOLGA2 H1-1 USP6 KIF4A PKP2 MAGEA10 KIF1B MAGEC3 ASCC1 SMG9 RPTOR CUL4A CNTNAP1 AIMP2 ZFPL1 MYO1C MKI67 CDC5L GFAP BZW2 PYCR2 PDCD6 CPNE3 OGG1 MAN1B1 ATL3 H4C1 DST MOB2 DDX39B PPA1 RBBP4 TXN DNAJA1 ZC3H7A LDHAL6B TARDBP ROCK1 EDIL3 CSTF1 GEMIN4 PSMD3 HNRNPH2 MAP1LC3A RTN4 ARMC1 PRDX1 MCM2 SEC13 CAPN1 R3HDM2 ACACA MT-CO2 PDCD6IP PPP1CB ZZEF1 TSLIG3A NAT10 PPP2R5D MAGEA4 EIF4G3 FARP1 APOBEC3B MYL6 KPNA4 SF3A2 CORO7 HSPA4 HACD3 KDELR2 LLPH PRKCA ACOT8 TRA2A ATAD3B NAP1L1 SRP54 UPF3A PELO TPM1 CAPRIN1 HNRNPH1 IMPDH2 MTHFD2 OSBP HSPA1L AKAP8 LIN28A EMC3 ALDH2 DNAJC9 PKM NAP1L4 GPD2 SECISBP2 ARF5 TMX2 GIGYF2 C8orf82 NSUN2 PAIP2B MTHFD1 NFX1 RPL23 LAMP2 ECHS1 IPO5 EWSR1 SLC25A4 CCT6A DRG1 ALDH18A1 RPL36A COX5B CIAO2B CIP2A RPS9 ZC3H14 ANXA5 TTN SPC25 MAGED2 GRSF1 EIF3G FLNB SCYL1 DZIP1 MRPL46 CAV1 WASF2 RPS3A EIF3K DYNC1H1 HSPA8 CNN2 PBXIP1 ANP32E PDLIM1 EIF4A1 MRPS23 DDX20 LDHB PLOD2 KIF11 SMG8 SYNE1 ACTA2 COPB1 ESYT1 TMED5 HABP4 TOMM34 EPHX1 LRPPRC NPLOC4 PIGK PRKDC TGM2 MAGEA1 DDX18 ERP44 RPL32 SYCP3 PRRC2B SCP2 H3C1 PRRC2A HOPX FLNC PSMD12 PNPT1 SSRP1 FASN YTHDF2 TDRD7 EMC2 SIPA1L1 NUMA1 QPCTL NCKAP1 ENO3 G3BP2 MFAP1 IGF2BP3 SRP72 HMGB3 MT-ND1 MLH1 FILIP1L PAIP2 H2AC21 ECHDC1 COPS3 ELAVL1 HDAC1 DLD SNW1 HDAC2 GNB2 FAF2 RAB7A TRDMT1 MKRN1 LPCAT1 PFN1 FBXL18 HSPA1A PRKCD MCRIP1 IBTK RPL13A TBCD SAFB HNRNPF LSM3 PPIB TM9SF2 PKP1 SFXN1 H1-0 STT3B H2AC6 IDH3A PSPC1 H3C14 PRPF6 PPME1 RBM47 AP1S1 MTOR MSH6 SRRM1 DDX5 MYH9 ATP5F1A PURB SUN1 HNRNPM BICC1 QTRT1 NOL6 SMAP2 HNRNPDL RPS16 EIF3E KTN1 S100A7A ARHGEF2 ATP2A2 SEC23A SPR EIF2B4 PTBP3 PGRMC2 DDOST YBX1 PAICS DAG1 HSPA5 SLTM ZFAND1 HMGN1 DNM1 P4HA2 RPP25L FDFT1 PLIN3 BYSL DTX3L TYMS NDUFA9 RPS19 CS EIF3H CHTOP CYB5B EIF5 GAR1 OAS3 YKT6 AHNAK PAIP1 KHNYN NDUFS2 ABCF1 OCIAD1 ESRP2 PSMD6 KLC1 FTSJ3 COPZ1 MAN2A1 TMED2 MCM7 PREB TUBA1C SORBS1 TPM2 FEN1 H2AZ2 RPS6 LUC7L PDHA1 TLN1 RPL18 FLOT2 HDLBP ZNF598 DDB1 RBM14 QSOX2 CPEB4 DAZAP2 RPS8 TPT1 AGBL1 KPNA6 FHIP1B KIF5A FSCN1 KPNA5 HMGB1 NRBP1 GBP2 MMS19 FLII PAK1 BPNT2 ITGB1 GOT2 GET4 RBM42 RACGAP1 GKAP1 GPS1 MAP4 LRP1 EDC3 KIF5B TM9SF3 UBAP2L MAGOHB SLIRP GLE1 CDK2 ARL2 ACTBL2 CCAR2 HELZ2 CLASP2 LSM14B DDX17 KPNA2 EIF4B CPSF7 MSI1 RPN1 TBC1D5 SYNCRIP SUN2 EIF3L LAMTOR1 ATAD3A PPP2R1A U2AF1 YTHDC2 BAZ1B STIP1 NONO RGPD3 EIF2AK1 SPC24 CALML5 PPP6R2 RPS18 TEX10 YWHAQ CIT CLASP1 ATXN10 DNM1L SIN3A SLC7A5 YTHDF1 HDAC6 CD109 IPO7 PPP2R5E BAG2 ADAR MTPAP ERLIN1 RTCB RNASEL E2F4 APOBEC3G PSD3 SORBS3 TRIM56 TTF2 KRT18 LONP1 RTRAF PPP1CC OAS1 BTAF1 MBNL1 ACTN2 KHDRBS1 FNDC3B IPO4 PGK1 SRPRB RPL8 USP9X RPL10 PDS5B PABPC1 USP5 XRCC5 MEX3C UBE2S DMD CACYBP SUMO3 HEATR1 YARS1 CAPRIN2 STX5 RAB3B RPS10 FASTKD4 OTUD4 ARF4 GRHPR PRPF8 TNKS KHSRP PLEC TNPO1 TUBB8 ALDH1B1 RPL19 MRPL19 FKBP3 HSD17B10 CCDC9B SRSF4 RTCA TRA2B EPPK1 ALYREF SLC25A3 SRSF3 EIF2B1 NCSTN TRIP4 MTCH2 YWHAB GAPDH PCYOX1 SNX3 HIP1R HSPB1 TMOD3 CAP1 ACTR1B H1-6 AHSA1 DDX19A NRG2 RBMS3 RPL27A CNOT1 NF1 FDXR RPL17 TERT YES1 NPM1 RCC2 ATP5PD DPYSL2 PRKACG SRP9 ITPA TRIO LARP4 NDUFV3 SPNS1 EIF4A2 IMMT DCP1A GNB1 LARP1 RC3H1 H1-2 QTRT2 IPO11 APOOL MEX3B RC3H2 ILF2 KNTC1 TUBB3 USO1 EEF1G TPR PARG CORO1C APOBEC3H CMC1 EEF1D UPF3B NNMT GBA1 LGALS1 TFAM UFL1 KHDRBS3 PHLDB2 CYRIB NES TUBB2A KIF23 RPS2 TUBA1A NOC2L SNRPF MKRN2 PDCL3 OGFOD1 BRAT1 PFN2 RAP1GDS1 LIG1 MARCHF5 OCRL RPL12 RANBP1 MYH10 RPL3 CTSB PRMT5 SNU13 LBR ECH1 NUP205 PDS5A DERL1 COPS8 CPSF3 SURF4 SMN2 RAB21 NCAPD2 SF3B4 DAZL G6PD CDC20 MRPL58 HSP90AA1 HSD17B12 SUGP2 VMP1 H1-10 SNX12 HUWE1 MTHFD1L PUM1 BRIX1 DLAT FMR1 CAND1 MAGT1 SF3B2 RPS14 AFG3L2 EEF1A2 FAM111B PTK2 ABCD3 EIF4E MCCC2 HSP90B1 REEP6 HADHB PTGES3 RIC8A MAPRE1 ECI1 LSM1 RPS4X DHX57 PDHB CCDC66 SPG11 PCCA MCCC1 PYM1 NOSIP DYNLL1 SLC25A6 PSMD14 PSMD13 TRIM25 SRSF1 SEC24C ATP6V1D MCM3 TAF15 AIFM2 DKC1 ARF1 EXOC8 ANK2 NUP210 CMC2 RBM3 H2BC3 SLC25A22 ETFB TMX1 FHL1 MCM4 RSF1 HSP90AB1 WDR62 A1CF PPP2CA RPL7A OAS2 RCC1 HNRNPH3 ETF1 PDLIM5 UBE2N MTA2 ANXA2 EIF5A SRP68 CYP51A1 GLUD1 SLC25A5 SLC3A2 BAX AGK UQCRC2 UBAP2 UQCRC1 MAGEB2 GNG12 LUZP1 SPCS2 EIF3M ARL8A PYCR1 CUL4B AP1M1 MACF1 PCK2 USP10 SUCLG1 SF3A3 NCLN NEXN LMNB1 MACROH2A2 HNRNPL BCLAF1 ATP5MG MYCBP2 AP1G1 RPL22 ACTR3 TRAP1 DDX19B NDC1 ARL8B DLST DDX42 MAN1A1 TMCO1 MRPL12 ISOC2 SMC2 SRSF5 PHGDH STX18 RPS6KA3 RPL26 CCT6B RPL9 EZR PSMD1 TUFM ATP5PO PKP3 LPP FAM114A1 ETFA LARP1B SON RALY ATP2A3 HNRNPD ACIN1 PRPH MATR3 LASP1 PRDX6 RRBP1 SLC25A10 S100A9 CALU AQR CLTA RNH1 IK DNAJC11 PRKAG1 HP1BP3 ARFGEF1 RPL13 PRMT1 RPL5 GNB4 P3H3 SMG6 APOL2 CTNNA2 SPATS2 DNAJC10 EIF5B PPP2R2A H2BC9 TRAM1 PHF20 AAGAB DDX3X FHIP2A SMC4 ACAD9 MSH2 ACP1 RBMX NDUFAF2 CYC1 KPNB1 RBM26 CHERP CAMK2G GSDMD YIF1A SRSF6 DHRS2 SRSF10 H2AC7 AP3B1 SND1 STX7 TMEM126A POR OAT PAN3 RCN1 EIF4G1 SEC61A1 PQBP1 IGF2BP2 MAP2K1 LEMD3 ZBP1 RHOA TSFM GOLT1B PHB2 PKP4 UFD1 BRF1 SFXN3 HNRNPU TNPO2 EIF2A AKAP1 CFAP97 FAM162A SDHA H2AC20
Column: pnas.2319091121.sd04.xlsx-PROTEOMES-1433B

Genes (1716): NDUFA5 RFC5 TFB2M ADCK1 PDK1 CLIC5 CEP89 PDK3 CHDH PRDX4 RMDN3 GLUD1 ABCG2 DUS2 SPART ABCB6 MRPL55 MRPS27 SMURF1 SEC11C ECSIT EFHD1 WDR81 NDUFB9 PMAIP1 MRPL58 DNAJC15 ABCB7 MRPS23 COX20 TRMT2B RAB8B HADH TMEM242 RPS6KB1 ZBTB32 PPIF COQ2 CPT2 GPAM SOD2 OXSM CHCHD1 NOX4 RPL11 PRORP BRINP3 REM1 COXFA4L3 NDUFB4 ZC2HC1C TMEM71 ACSM2B FDX1 RAB40AL EXD2 COASY MRPL4 MTO1 AKAP1 NLRX1 PARL MPC2 P2RY1 SLC25A53 NDUFV3 RCC1L ACAD9 COA8 NDUFAF5 C15orf62 BOK MTX1 MRPL37 RPL38 TMED10 COX7C ACOT9 SRC KANSL2 ATPAF1 RPL31 MSTO1 TMED9 WWOX MRS2 DIABLO PSAP ERCC6L2 TP53AIP1 ARG2 SAR1B CFAP91 TIMM23 ALKBH7 PEX11B SIRT4 IDH2 ATPSCKMT BCAT1 RNF123 NSUN4 RPL27A PMPCB FUNDC2 AGXT2 SFXN2 HEBP1 MCUR1 ATP23 RAD51C LETM2 ATP5PD STAT3 RTN4IP1 PDP1 FASTKD4 COX8A CDK1 SAT2 NDUFB7 PPL MTFMT NDUFV2 SHMT1 MRPS5 STK10 TAGLN2 PUSL1 THNSL1 GSTZ1 PTPN11 MICOS10 UQCR10 MRPS25 ZNF7 RPS9 ALDH4A1 HSCB DAP3 TCF4 SLC35B3 AKR1B10 SLC30A6 TIMM8A MLH1 PRMT6 PRSS35 RPS19 IMMP2L TMIGD1 THEM5 HIGD1A SLC37A4 GLDC SIRT3 GLRX5 PINK1 ATP5F1B MRPS24 DHRS1 HSPD1 CMC4 ACAD11 PYROXD2 TIMM17A CYP24A1 LETM1 USP24 INTS14 LARS2 SLC9B2 MTIF3 RIMKLB FKBP10 SLC25A36 TRAK1 SLC25A38 DOK4 YJEFN3 TRMT1 NUCB2 KIF1B HRK URI1 ATP5MG GFM2 HPDL MT-ATP8 SNPH MSRA SYBU CS SMYD5 TIMM8B OPA1 CKMT1B CASP3 NIPSNAP3A PDHA2 DNA2 ALDH6A1 CRLS1 QRSL1 MYH9 MRPL12 BNIP3 USP30 MRPL50 DNAJC30 USP9Y NIT1 NDUFA6 SH3GLB1 ACSL3 BAK1 D2HGDH PHYH MSRB2 GPD1 TMLHE TOP1MT CMC1 MCU CHCHD10 DDX3X ATAD1 COX5A CYP11A1 LYRM2 NDUFB3 NDUFAB1 RECQL4 LRRC10 TMEM115 ETFDH ADO TUSC2 RPL36AL SLC25A31 MARCKS RARS1 GLUD2 SPRYD4 CNP MRPL49 MAPK12 PUS10 TXN2 NUDT5 MOCS1 ACSL6 DDIT4 MFN2 THG1L ARMCX6 RTL10 ACSF3 HSPA5 C19orf12 TUBB3 PYCR1 DNMT3A SUGCT GUF1 MTRFR RIDA IDI1 VPS13D ROMO1 NDUFS5 MTIF2 PLPBP MPV17 PRKAR2B ATAD3A LACTB2 YWHAQ CAPN10 MTCH1 MGME1 MCL1 TMEM68 MCEE TAL2 COX14 SLC25A23 GRSF1 TMTC3 CCS TMEM176A ARF5 PNPLA8 ALDH9A1 COQ10A PRELID1 ELAC2 PIF1 MRPL38 LYRM9 SDSL PARS2 FBXO17 GOLPH3 MPV17L SPATA18 TIMM21 OAT CYB5R3 RAMP2 POLQ MIEF1 NDUFS8 UTP23 TIMMDC1 PABPC5 FAHD2B NT5DC2 TMEM87B EHHADH AHCYL1 ATPAF2 NDUFS2 RPN1 RPIA ARMS2 CA5A SMCP PPA2 ABCA9 VPS13A RPL23A SLIRP SPNS1 FHL1 KMO MIEF2 MRPL28 NDUFAF3 DNMT1 AK3 CIBAR1 TFR2 MRPL33 CAVIN1 PRMT1 MRPL11 MRPL24 BCL2L10 ATP5MC3 TBX15 PC RNASEL RAB10 VRK2 HK1 SNCA ABCB10 PET117 SNCB BAG5 PRKCA CRYZ LRRK2 COX6A2 HAX1 MSS51 MRPS35 MTCH2 OTC PPM1K METTL17 COA5 MTPAP TMEM14C IMMT RNASEH1 SPATA22 COQ6 LAMC1 RPL36 AGMAT MRPL46 SPTLC1 PNPO BCKDK POLRMT HADHA ABCD2 APOO MRPS15 NDUFB6 VAMP1 MTERF1 FADS1 RANBP6 TMEM101 PDP2 RDH13 SLC24A5 MYCBP ACSS1 TMEM186 NDUFB5 AGPAT4 MRPL27 ZNFX1 FDXR RAB35 OMA1 NDUFA3 RAB7A SGK1 OXCT1 RPL17 ALKBH1 PLGRKT MRRF COX15 PXMP2 FASN PHYKPL ATP5MC2 NNT FAM162A NUDT6 BAG2 NDUFS7 TMEM37 RPL5 PCLAF DHX32 NDUFB11 GSTA4 TDRKH SLC25A30 CPT1A BCL2L11 CRY1 EMC8 SLC25A34 TXNRD2 RAP1B SNAP29 AMACR BID OXNAD1 PON2 PPP1R15A MMAB MRPL52 ACSM5 RNF144B COQ4 SPTA1 OTX2 SBDS RSL24D1 SAR1A RSAD2 NEU4 MTHFD2L MRPL32 MYG1 COX6C CYP27B1 RPLP0 SACS NAGS NDUFC1 TCIRG1 CLPX AGPAT5 WDR54 PRICKLE3 CABS1 POLG S100A10 HK2 ENOSF1 SLC25A16 RAB5C CLPP PET100 HIBADH FBXL4 RSPH3 PRMT9 LDHAL6B SLC9A6 TRMT10A NUDT1 IMMP1L SPHKAP ECHDC2 MGST3 NDUFB1 NDUFS4 RNASET2 TRUB2 IFI6 TBC1D15 DNAI4 FYN NOCT SLC25A10 TMTC1 MTFR2 CPT1B PHB2 COA1 SLC27A2 LIAS SLC25A19 OXCT2 SMAD2 ACACA SCCPDH NOA1 SLIT3 NSUN3 MRPL16 PACS2 CDC25C PITRM1 VARS2 TBC1D32 EXOG STXBP1 BCKDHA ACSM2A ETFBKMT RAB2A SLC35F6 IDH3A PTRH2 MRPL47 OSGEPL1 RPS8 HSDL2 ATG2A UQCC4 MRPS18A NQO1 TOMM7 ABHD10 YME1L1 COX4I1 SEPTIN4 PRODH2 UCP2 GPS2 SFXN4 ARL2BP MT-ND1 BAX HSPA1A MRPS33 FXN AGXT FBXO7 NT5M MUL1 STS PARP1 MCAT MARCHF5 MTRF1L GLOD4 C6orf136 DLAT RANBP2 TIGAR TOMM5 PRDX1 SACM1L PSEN1 TPI1 ACTB GATD3 LARP4 MRPS26 BCO2 TRPT1 PRKN CPT1C COA6 TMX2 HMGCS2 DMAC2L TMEM70 TMEM200C GLYAT MRPL3 STOM SYNJ2BP MYH10 ARMCX3 UBE3C AMBRA1 GOT2 PUS1 NDUFA2 SLC25A13 MRPL39 UQCRFS1 FUNDC1 ALAS1 SLC8A3 RAB3A RPS18 BRCA1 UBA1 UBL4B TMEM263 TEFM TRMT10C SNN COX5B NDUFB2 SLC16A1 AURKAIP1 PLD6 MICU2 NDUFA1 MRPL17 MCUB COQ8B MTCP1 PNPLA4 SLC25A26 CRAT MTFR1L SRPRB GATB MICU1 CARD19 OCIAD2 AFG1L RNF185 QTRT1 UQCR11 IARS2 GRPEL1 MSRB3 DLD SIAH3 STAR AKAP10 COX4I2 COX10 COQ9 RPL18A SPATA9 TECR TCHP GDAP1L1 FDPS ABCD1 SAMM50 STYXL1 MT-ND3 GCSH ATP5F1A NIPSNAP1 NUBPL CYP11B1 TARS2 IDE RIOK2 ATP5F1D TIMM10B TRIAP1 MPG FOXM1 MTERF4 GRPEL2 TNFRSF1A RAB21 TIMCC DNLZ SENP2 ZBED8 ACCS ALDH1L2 PDK2 GRAMD4 UBE2N TMEM141 CKMT1A SIRT7 NME4 SPR RPL13 LETMD1 XIRP2 PRKCE RPL6 RCAN2 TBC1D9 ACSM6 TSGA10 CALR MAIP1 BIK MRPS18C ZNF205 NDUFA13 HOGA1 PHB1 NDUFB10 SLC25A33 ABCF2 TANGO2 MT-ND2 ZNF428 REXO2 PDE2A MLX SUCLA2 TSFM COXFA4 SLC25A51 TUBA4A TFAM CROT MTERF2 NSUN2 SOX4 RAB24 TMCO6 MRPS18B NIF3L1 MT-ND4 CHCHD4 MYO19 EPHX2 TMEM126B G0S2 TMEM179 COX17 OGG1 DARS2 DMGDH NDUFAF1 GTPBP10 NDUFS1 HSD17B10 CARS2 ATP7B RIMS3 MRPL30 TRNT1 STOML2 WSCD2 DNAJC28 FASTKD2 SLC25A3 HNRNPK MISO1 NIT2 ACOT2 CYB5B QSOX2 TRAF3 UQCRB ESR2 USP34 AMT UBB TRMT11 MRPL51 COMTD1 SDHAF3 BNIP1 AKT1 PXMP4 PANK2 NGRN UQCC1 PTGES2 NIPSNAP3B TRPM8 RPS6KA6 SLC25A32 MIX23 MFN1 DHRS2 RCN2 APEX1 RRBP1 BLTP3B ACAA2 SPAST PGAP4 NDUFA12 ACSS3 ANGEL2 DNAJC19 CCDC90B RAI14 NUDT8 RAB5IF PRDX2 TSPOAP1 FABP1 CEBPZOS GK2 ATP5F1C ATP5F1E GDAP1 TDRD7 CCAR2 MTHFS NAXD MT-ATP6 SH3BP5 SLC25A40 RAB32 ACO2 DEPP1 SLC25A6 TRMT5 SDHD STX17 PDF ABCE1 SECISBP2 PCK2 PDSS1 MARVELD1 PREPL RPL10 CKMT2 SLC7A4 NTHL1 DCAKD PRDX3 YRDC WSCD1 ACOD1 SLC25A25 METTL15 IRGM SPRYD3 PLIN5 GSR ULK4 AIFM2 MRPS16 ACOT11 YBEY PIN4 AURKA RAB4B FTMT SLC25A35 BCL2A1 TMEM65 PRXL2A DUT SLC22A4 MAOA MCRIP2 VAPB ECHDC3 RAD51 MIGA1 TACO1 ACSM3 PYCARD TOMM20L TMEM69 COX7A1 NBR1 SLC25A18 PYCR2 MRPL40 FLVCR1 LACTB AIFM1 TMEM184C PDHA1 TIMM10 SETD9 CMC2 SLC25A5 PSMG4 ACACB RPS16 ZSWIM2 MRPS34 ATCAY ACLY IDH3G MGST1 CREB1 APOOL MPC1 NDUFAF6 ACAT1 TTC24 ARMC10 TIMM17B MTRF1 RPL34 NT5DC3 LIPT2 FAM185A PYURF RPUSD2 VWA8 RIPK3 COX16 DDX28 MGARP RDH14 CBR4 CHCHD3 SEC22B ACSL4 TRIM42 COX7A2L LYRM4 MT-CO2 COQ10B TYR FDX2 ALDH18A1 LDHD BCL2L13 PSMB3 NDUFA11 C8orf82 RPS15A PTRH1 LIPT1 SPATA2L RPP14 PAM16 SLC4A11 COQ8A MT-CYB TSPAN6 GPAT2 NDUFA7 ARMC1 GPX4 FASTKD3 PCCB MLXIP NDUFAF7 ACADL TUFM HARS2 PRODH GCDH BCL2L2 GLYCTK ABAT RPL15 SUPV3L1 RAD21 FPGS HTATIP2 SUOX RSAD1 UCP3 PDSS2 AFG2A BLID SFXN1 MUTYH ALDH1B1 SPATA20 MRPL42 CUL2 MRPL21 CIAPIN1 GLS TOMM70 MRPL54 BCS1L IFI27 NUDT2 MLYCD SLC25A47 ATP5PO ADHFE1 GTPBP3 THAP9 UBIAD1 COX19 TRIB1 PSMD14 HDHD5 ZNF223 COQ7 RNLS ADCY10 AUH POLB SLC25A52 DHODH MRPL2 TRAP1 ACSL5 KYAT3 DCXR ACSL1 MTFR1 PSTK LONP1 FH CSKMT OSBPL1A ACSM1 PNPT1 PTCHD4 HAO2 ACADVL MIPEP SMARCA4 SHMT2 HSPA9 DHTKD1 APEX2 NAPG RARS2 TIMM13 RAB14 EARS2 VIM FEN1 ATP5MC1 MALSU1 PDK4 HADHB ETFB PTGR3 BCKDHB TMEM126A CMPK2 HMGCL SLC19A2 ATP5IF1 CHCHD6 DLST IDH3B MRM1 TMEM39A RMND1 ATP5MGL ACSM4 NDUFS3 RBFA SLC25A37 ENDOG XRCC3 MAVS MRPS10 MTX2 COQ5 SPCS2 NME6 SYPL2 TRPC4AP TANC2 SERHL2 NDUFV1 SIRT5 MCCD1 ARMCX1 SLC25A12 WARS2 CASP8 MRPL44 MIMS1 VAT1 SCARB2 HAGH KCNMA1 RPL35A RPL7 CISD2 SLC25A15 CAT RUVBL2 RHOT1 SRM CISD3 UQCRQ PTPMT1 PRELID2 TSPO FASTKD1 ALDH5A1 OXA1L RPL39 COA3 TPP1 TBC1D9B SLC25A27 TIMM29 ANTKMT HCCS SELENOV OGT ETFA METTL5 RALA DHFR2 CYP1A1 C2orf69 SMIM8 SPHK2 RPL32 ZNF331 TIMM50 PPAN AK2 RHEB CPOX LPCAT1 TTC19 ECHS1 DMAC1 SPATA19 NUDT9 SLC25A44 SARS2 TMEM143 TIMM22 SMS UBE3B QTRT2 RPN2 SERAC1 MMAA ACAD10 ATP5PF SLC25A1 ADCK2 TANK MRPL9 POLDIP2 MT-CO1 BCL2L1 SLC25A46 NR3C1 HTRA2 PRKACA MRPS17 SFXN3 MRPL20 LRRC59 OGDH SDR39U1 BBC3 TOMM34 COA7 NDUFC2 RHOA SLC24A4 TUSC3 ACP6 BLTP3A SMIM12 MT-CO3 SLC8B1 UQCC6 SPIRE1 ACBD3 PDPR NFS1 PRDX6 ADSS2 UBE2H TFB1M SLC25A21 SLC11A2 GHITM RMDN1 MRPL1 GAPDH YIF1B TSTD1 ST8SIA1 MECR CYP27A1 TK2 HSDL1 RAB18 FHIT DPYSL4 LYPLA1 OAS1 NDUFAF4 MRPL45 FLAD1 PTCD3 PRUNE2 MT-ND6 AR DNAJC11 MRPS21 ERAL1 TUBB1 TET1 VDAC1 TIMM23B MPST TTC32 SLC35E1 RAB1B SLC25A42 MRPS31 COX7B YARS2 TOMM40L GLRX2 NFU1 UPP2 STARD13 GK COA4 ARMCX2 C15orf61 POLG2 FOXRED1 SCP2 MRPL18 ENO1 RPL4 ABCB8 TCAIM TOP3A CHPT1 ACOT13 RPUSD4 RAB3D CBS LRP2 ANXA6 WSB1 PRM1 TRMU RPL30 PCBD2 UACA SLC25A39 UCP1 ECHDC1 TP53I11 TAMM41 GPT2 SIAH2 FAHD1 AK4 NME3 WDR31 FKBP8 SDHAF2 PCCA PTCD2 MAOB TMEM256 HDHD3 DBT NUDT13 NRP1 NDUFA8 TIMM44 MRPS12 COX8C TYMS FASTK WDR82 RICTOR SAMD8 MRPL10 ME3 MMD SLC44A1 FMC1 TNFSF12 SLC25A11 DMPK SYNGAP1 MRPL48 ACADM P2RY12 MRPL22 SLC25A4 SETD4 GCAT COXFA4L2 TMEM205 RPS13 MTARC2 MTG1 MRM3 NDUFA10 YWHAZ TAT ACAD8 SCO1 C1QBP NADK2 DNAJA3 CPS1 ETFRF1 RPL8 P4HB YWHAE SPTLC2 AKR1B15 SMIM20 HINT2 ATP5MK COX7B2 MT-ND4L SOD1 L2HGDH SDHAF1 RUNDC3B MRPS6 ZFAND4 TMEM243 SLC25A29 SQOR COX11 BLOC1S1 SRBD1 UQCRC1 PIGBOS1 BLOC1S2 SPSB3 HSPB1 USP53 MRPL53 FIS1 ECI2 POLR1G PDHX ARL2 MRPS9 MTHFD1L AARS2 CLIC1 MFF MRPL19 PTCD1 METTL4 USP9X RPS14 FECH ERCC8 MIMS2 DGUOK OXR1 SLC25A48 THAP3 XKR9 GJA1 MT-ND5 SND1 CCDC51 HINT3 SLC27A1 TM9SF4 MRPL57 PLSCR3 DELE1 SAT1 IVD ACADS DNM1L ETHE1 ACSF2 QDPR TXNDC5 TMEM160 NUDT19 TMEM177 MRPS28 PNKD BPHL TOMM22 EIF5A MRPL14 CYCS SFXN5 LYRM7 TXNRD1 SLC25A20 GFER LYPLAL1 PRELID3B ATP5MF-PTCD1 DTYMK FKBP4 ZCCHC24 CDK5RAP1 BCL2 TFRC HEMK1 CHCHD7 BDH1 SSBP1 MPC1L RPL18 LIG3 DBI ABHD11 ALDH2 SLC25A41 RPS24 ACAA1 LDHB UQCC2 AIFM3 RPL19 ISCA2 PTK7 GRHPR CHCHD2 SLC30A9 ECH1 SPARC TOMM20 SPG7 SLITRK3 DECR1 ADPRS XPNPEP3 PARK7 CANX CLPB NRDC HSPE1 TERT ISCA1 SDHC WASF1 KCNJ1 ASB9 TGM1 LRPPRC COMT RPL23 RPSA ACOT7 MRM2 VWA5B2 HINT1 MTHFD2 PPOX PAICS HIGD2A MOBP DGLUCY SELENOO MTARC1 KLK6 RPL10A PRDX5 PISD SMDT1 BOLA1 PRIMPOL ADCK5 USP42 TNRC18 TRMT61B CASP2 SCO2 MTFP1 ATP5MJ TMX1 PMPCA SLC25A43 SLC44A5 VCP MIGA2 MRPL41 ASPNAT RTKN IBA57 FARS2 USP54 MRPS11 SLC25A14 MRPL36 TMEM223 CLIC4 STARD7 PAPSS2 TSC1 AFG3L2 SDHA MARS2 FASTKD5 MACROD1 ZDHHC8 SDHAF4 SLC25A22 DISC1 TXNDC15 NDUFB8 SUCLG2 ATG4D RPS10 DUSP21 CA5B PRR5L NAXE PEX3 FTH1 SARDH PGK1 THEM4 NDUFA9 GADD45GIP1 MRPL34 TXNDC12 PTPN14 PDHB RPS3 SLC25A24 ITGA3 SLC25A2 COX6B1 LYRM1 VDAC2 VDAC3 COX7A2 ISOC2 KGD4 CEND1 SDHB MTERF3 SURF1 COQ3 HSD3B1 ATIC MRPL35 BCAT2 OPA3 NDFIP2 RIMKLA PDE12 ATP5MF NARS2 RSRP1 TMEM11 COX6A1 CHCHD5 SLC25A45 ATP5ME RHOT2 NOL3 PICK1 CBR3 CLYBL GATM METAP1D MMUT TIMM9 GARS1 MRPL15 DUSP18 RPLP2 CAPRIN2 MRPL23 GPX1 SSR4 SLC27A3 AGK DMAC2 PGS1 HIBCH DHRS4 TYMP UQCC5 TUBB NDUFAF2 KARS1 TMBIM6 TTC27 UNG TST RPL3 NLN ATAD3B SIRT1 CUTA BAD SERP1 SS18L2 TXN PNKP ALDH1L1 BNIP3L MICU3 HSD17B4 CFL1 DNAJC4 SHC1 CLUH ZNF200 CASP9 OGDHL PGAM5 TYK2 ALDH3A2 ATP5PB MRPS30 MTX3 GATC PPTC7 ACADSB MRPL13 RPS17 ZMAT2 MTG2 PRELID3A TRAF6 RAP1A CCDC127 FANCG TOMM6 OXLD1 TRABD ALDH7A1 PAK5 APTX COX6B2 FAHD2A NDUFAF8 SOCS3 TKT GUK1 COX18 GSTK1 GTPBP6 RAB11B YAP1 SMAD7 METTL8 MICOS13 TRIT1 MCCC1 AKR7A2 MCCC2 RPLP1 SLC25A28 XAF1 GLS2 MRPL43 VARS1 MTRES1 TMC3 WNT7A NIPSNAP2 EFCAB6 MDH2 CYP11B2 MRPS2 ABCD3 RAB11FIP5 UQCRH UQCRC2 SIAH1 C5orf63 TOMM40 MPV17L2 CYC1 DAOA LAP3 ECI1 ASAH2 RPUSD3 DHX30 BOLA3 ZZEF1 MRPS7 GPD2 RFK MMADHC MRPS14 NDUFS6 OCIAD1 AASS MRPS22 PTS TEAD1 ME2 ALAS2 TWNK TMEM144 GFM1 TUBA1A CISD1 KCNJ11 NMNAT3 ISCU UQCC3 SUCLG1 YWHAH DHRS7B TAF3 HTD2 HSD17B8 SARM1 HKDC1
Column: pnas.2319091121.sd04.xlsx-PROTEOMES-AADAT

Paper: PMC11317567 (part 2 of 3)
